Paper: PMC12643103
Gene lists read by software from the paper's tables and supplementary files (Rummagene). Names were converted to human gene symbols, whatever the organism studied; row order is not kept.

Column: jco-43-3833.nxml-TABLE_1-Discovery_Analysis_Known_Associations
Genes (5): BARD1, TP53, PMS2, BRCA2, MLH1

Column: jco-43-3833-s003.xlsx-S2_List_of_DDR_genes_analyzed-BER
Genes (36): MPG, POLG, PARP1, PARG, SPRTN, LIG1, PCNA, MGMT, FEN1, NEIL1, TDG, POLL, SMUG1, MUTYH, PARP3, APTX, ALKBH3, MBD4, UNG, XRCC1, NEIL3, PARPBP, NTHL1, HMCES, LIG3, POLE, PNKP, OGG1, NEIL2, ALKBH2, APLF, POLB, PARP2, APEX2, TDP1, APEX1

Column: jco-43-3833-s003.xlsx-S2_List_of_DDR_genes_analyzed-FA
Genes (22): PALB2, FANCB, FANCG, XRCC2, MAD2L2, FANCI, ERCC4, RAD51C, FANCC, FANCM, FANCE, RFWD3, FANCL, SLX4, BRCA2, UBE2T, FANCF, FANCD2, RAD51, FANCA, BRIP1, BRCA1

Column: jco-43-3833-s003.xlsx-S2_List_of_DDR_genes_analyzed-HR
Genes (38): ATR, MDC1, DMC1, ABRAXAS1, EFHD2, EME1, DNA2, BABAM2, POLD3, ATRIP, BRCA1, RAD51, PDS5B, FBH1, BABAM1, FANCM, EME2, ATM, RAD1, PALB2, BRCA2, GEN1, INO80, RAD17, BRCC3, EXO1, MRE11, HELQ, BRIP1, NBN, BARD1, POLD1, POLD2, MUS81, BLM, RAD50, POLD4, PARPBP

Column: jco-43-3833-s003.xlsx-S2_List_of_DDR_genes_analyzed-Unnamed_3
Genes (39): XRCC2, WRN, RMI1, SMARCAL1, XRCC3, SYCP3, SMC6, SHLD1, SFR1, RPA1, SHLD2, RECQL5, SPIDR, SWSAP1, SWI5, SSBP1, SHLD3, RECQL, RAD51C, RAD51D, ZRANB3, RPA2, RPA3, RAD51B, UIMC1, TOPBP1, RECQL4, RMI2, SEM1, RAD54B, RPA4, RDM1, RAD52, SLX1A, SMC5, SLX4, TOP3A, RBBP8, RAD54L

Column: jco-43-3833-s003.xlsx-S2_List_of_DDR_genes_analyzed-MMR
Genes (16): MLH1, PMS2, PMS1, POLD2, HFM1, RPA2, LIG1, EXO1, MSH6, MSH3, RPA3, RPA1, PCNA, RFC1, MSH2, MLH3

Column: jco-43-3833-s003.xlsx-S2_List_of_DDR_genes_analyzed-NER
Genes (34): ERCC4, POLE4, CDK7, ERCC6, ERCC3, ERCC8, POLE3, CETN2, POLD1, POLK, LIG1, ERCC5, CCNH, CUL4A, POLE, DDB2, MMS19, GTF2H3, POLE2, FBXL2, PCNA, DDB1, POLD2, MNAT1, GTF2H4, ERCC1, GTF2H5, POLD4, LIG3, GTF2H2, GTF2H1, GTF2E2, ERCC2, POLD3

Column: jco-43-3833-s003.xlsx-S2_List_of_DDR_genes_analyzed-Unnamed_6
Genes (15): RFC3, RAD23B, RPA2, RFC5, RFC1, RPA3, XPC, XAB2, RAD23A, UVSSA, XPA, RFC2, RPA1, RFC4, RBX1

Column: jco-43-3833-s003.xlsx-S2_List_of_DDR_genes_analyzed-NHEJ
Genes (25): PARP1, TP53BP1, POLQ, PRKDC, WRN, XRCC5, XRCC6, LIG1, XRCC1, DNTT, PAXX, H2AX, RAD50, MRE11, LIG4, APLF, CYREN, RIF1, LIG3, NHEJ1, RBBP8, DCLRE1C, POLM, XRCC4, POLL

Column: jco-43-3833-s003.xlsx-S4_Predisposing_DDR_variants-Gene
Genes (155): DNTT, MDC1, POLE2, POLD3, POLQ, APTX, RFC4, POLK, RFC5, POLL, RAD51B, XRCC2, NBN, PCNA, LIG1, RPA1, PDS5B, RBBP8, XPC, SMUG1, UVSSA, UNG, GEN1, MSH2, FEN1, NEIL1, XRCC4, SLX4, NEIL2, ZRANB3, XRCC1, PARP3, BRCA2, TP53BP1, SMC5, MSH3, HMCES, SFR1, DNA2, POLE4, SMC6, CCNH, FANCF, POLG, ALKBH3, MBD4, SWI5, RFC3, SMARCAL1, FANCC, HELQ, SWSAP1, GTF2H4, FANCE, SYCP3, APEX1, DMC1, SPIDR, FANCL, FANCD2, EME1, POLE, NEIL3, PMS2, PARP2, GTF2H3, ATR, DDB1, MGMT, XPA, RDM1, MPG, CUL4A, ERCC5, TP53, ABRAXAS1, NHEJ1, POLD1, RFWD3, RAD17, HFM1, RAD51D, DCLRE1C, FANCA, ERCC3, CDK7, FANCM, APLF, TOP3A, RFC1, RAD54B, WRN, RPA3, POLB, RAD1, UBE2T, EME2, PNKP, EXO1, FANCG, BABAM1, PMS1, MSH6, TDP1, SPRTN, MMS19, PARP1, MUTYH, FBH1, RAD52, ERCC8, BARD1, FBXL2, TDG, RECQL4, LIG3, OGG1, RECQL, ATM, PARPBP, RIF1, DDB2, RAD54L, FANCI, XAB2, PALB2, LIG4, BRIP1, RAD50, UIMC1, GTF2H5, XRCC3, POLM, MRE11, BLM, MLH3, ERCC1, BABAM2, TOPBP1, MUS81, RECQL5, POLD2, SSBP1, RAD51C, ERCC6, PARG, BRCA1, ERCC2, MLH1, POLE3, ERCC4, NTHL1, RMI1, MNAT1, INO80

Column: jco-43-3833-s003.xlsx-S5_Enrichment_analysis-Unnamed_2; jco-43-3833-s003.xlsx-S6_Predisposing_variants-Predisposing_Variants
Genes (9): PMS2, TP53, SMARCAL1, BRCA1, SMC5, BARD1, MLH1, SPIDR, BRCA2

Column: jco-43-3833-s003.xlsx-S6_Predisposing_variants-Unnamed_3
Genes (5): MID1, RTEL1, ALDH7A1, MB, NUMBL

Column: jco-43-3833-s002.pdf-0-Cancer_Type
Genes (39): BARD1, PMS2, SMARCA4, CDK4, NOTCH1, MLH1, DDX31, DDIT3, PIK3R1, MSH3, EGFR, HIP1, SMARCAL1, SPIDR, CTNNB1, PDS5A, XRCC2, DDX1, BCOR, SMARCB1, BRCA2, CYRIA, BCL11A, NF1, BRCA1, MYCN, PTEN, SMARCE1, SUFU, SH2B3, TP53, CBL, RPL22, IKZF1, STXBP2, SAMD9L, ATRX, KMT2C, LZTR1
